Paper: PMC12774938
Gene lists read by software from the paper's tables and supplementary files (Rummagene). Names were converted to human gene symbols, whatever the organism studied; row order is not kept.

Column: 41467_2025_67688_MOESM1_ESM.pdf-5-Assay
Genes (22): GRPEL1 ELOA EIF4G1 MAD1L1 PRDX3 HDGF FKBP4 ZBTB17 METAP1D PTS BAIAP2 PAEP KRT18 STC1 APEX1 AGR2 PSIP1 DPY30 PARP1 KRT19 RRM2 S100A12
